Source: Rummagene, which extracts columns of genes from supplementary tables. Genes are given as human symbols even where the study used another organism, and not in the table's order.

Genes (6): ATG7 MDM2 TLR4 TP53 AIFM2 PANX1
Column: fmolb-09-916689.nxml--Gene; Table4.DOCX-0-Symbol; Table3.XLSX-Sheet1-Supplement_Table_3_The_list_of_expression_of_the_6_FRGs; Table2.DOCX-0-Symbol
Caption: **Table 1**  The coefficient of each geneTP53AIFM2ATG7TLR4PANX1MDM2

Genes (140): SQLE SLC1A5 CISD1 LPIN1 TP53 KEAP1 ISCU ALOXE3 YY1AP1 NQO1 TP63 TF CA9 CD44 ATG3 SRC PRDX6 ACSL4 ATM ALOX5 PHKG2 MAPK9 PML TNFAIP3 ALOX12B ACSF2 FANCD2 STAT3 CBS BECN1 GLS2 CDKN1A GOT1 ACACA TFRC ACVR1B LAMP2 NCOA4 MDM2 PRKAA1 MAPK14 ULK1 GCH1 PTGS2 ALOX15B LPCAT3 HILPDA CS PROM2 FTH1 MUC1 GCLM BRD4 SCD IDH1 STEAP3 CHMP6 RPL8 CAV1 OTUB1 MT1G ULK2 SLC7A11 ATG7 CHMP5 ALOX15 NFS1 AIFM2 FTMT FDFT1 G6PD TLR4 GSS NOX1 ATF3 CDO1 MAPK1 SQSTM1 ACO1 AKR1C2 NF2 MAPK8 ATG13 ZEB1 BMAL1 TGFBR1 AKR1C1 IFNG PEBP1 MYB MTOR HSF1 LONP1 ANO6 FLT3 SOCS1 MTDH HMGB1 ZFP36 ELAVL1 HELLS ABCC1 MIOX ATF4 BACH1 TFR2 EGLN2 DPP4 CARS1 SLC40A1 SESN2 IREB2 EPAS1 EMC2 MAPK3 ACSL3 GCLC HIF1A HMGCR HSPB1 PANX1 CRYAB VDAC2 AKR1C3 PGD ALOX12 CISD2 FH RB1 TMBIM4 BAP1 BID HSPA5 SCP2 EGFR NFE2L2 ENPP2 HMOX1 NOX4 ATG5
Column: Table1.XLSX-Sheet1-Supplement_Table_1_Ferroptosis-related_genes
Caption: Click here for additional data file

Paper: PMC9334791
